Paper: PMC6542275
Gene lists read by software from the paper's tables and supplementary files (Rummagene). Names were converted to human gene symbols, whatever the organism studied; row order is not kept.

Column: v1.xml-Table_2-Target
Genes (8): NT5E PDGFRA PPARG PPIA PTPRC THY1 UCP1 ZNF423
